Paper: PMC8440780
Source: Rummagene, which extracts columns of genes from supplementary tables. Genes are given as human symbols even where the study used another organism, and not in the table's order.

Column: 42003_2021_2594_MOESM4_ESM.xlsx-Supplementary_Data_3-Unnamed_3
Caption: The methodology used for the characterisation of the regulatory networks for T**1**  Supplementary Data
Genes (659): FHIT, MPDU1, ATG13, GPSM1, SCAP, NFATC2IP, USP40, TRIM26, MED24, ZBTB12, RAB10, MYO18B, PLXNA3, RPS26, DSCAML1, STMN3, SRPK1, CDH13, JAKMIP1, SLC1A5, FIGNL1, NOTCH4, SORBS2, MAPK13, SDC1, TM9SF2, PLXNA2, STAT2, ZMAT5, AMT, CDC42EP3, WDR6, GNG7, NAV3, PALM2AKAP2, CLEC2B, QRICH1, MARCHF9, BRIX1, CDH4, PRKD2, LRRC4B, ADGRA3, IL1R1, GAS7, LRRK2, MTA1, HLA-DRA, PRICKLE4, PEAK1, BAZ2B, KLHDC8B, COLEC10, MGAT5, POP5, NIPA1, PDE1B, SLC37A1, KLRB1, CRIM1, MCTP2, RASIP1, BRD2, VBP1, RCN2, MYH15, NEO1, SHANK2, LY6G5C, GSDMB, CYP21A2, CCDC7, TXNRD3, RABEP2, SYS1, USP20, BRCC3, NKX2-3, TRIM40, RC3H1, ZDHHC3, PTPN2, UQCR10, RBM17, ACLY, PRRT1, BTNL2, CD226, ZFAND3, GPC6, TMC7, FCRL3, DUSP16, STEAP3, GCNT2, FOXN3, TCF19, LRMDA, SLC22A17, NEGR1, ZNF25, ALS2CL, PACRG, TRIOBP, HYDIN, LY6G5B, CARD9, FUNDC2, ERBB3, TUBB6, ASCC2, RIN2, UNC13A, LIMD1, NUPR1, CFAP298, HLA-DRB1, VPS37C, DGCR6L, IGF2, RPS18, NRM, HLA-DQA1, SPPL2C, EFNB3, FRMD4A, CACNB1, AIF1, SNTG1, TAP2, NUP93, F13B, CTAG2, DPP4, PTPN11, ZEB1, HDAC9, FGGY, APOBR, ETS2, CCDC149, AGER, CLIC1, DNAJC27, NUSAP1, ZBTB4, RNF5, SLC16A10, TIAM1, ITPK1, MUC5B, COL5A1, ZNF589, SLC39A5, BRD7, HS3ST4, OLFM2, PRRX2, SLC26A8, ABCC1, USP43, LPA, HMGXB4, TMEM170A, THSD4, RTN4RL1, EVC, FAM3A, DOK5, ZSCAN31, ABCF1, CLN3, COTL1, GATC, DYNLL1, PGAP3, ITPR1, PHTF1, OCA2, SPAG16, TRAK1, CAMTA1, RPTOR, KLRF1, ABTB3, EHBP1, PIP4K2A, COL11A2, HLA-B, MICA, NICN1, TCF12, AKT2, LMO7, KMT5B, PBX2, LRRC43, ERG, TMED1, PDLIM4, SORCS3, CEP85L, ARFRP1, KCTD2, ELF2, PDHB, ADAMTS7, VPS53, KANSL1, BICRAL, ATXN2L, UBA7, CCRL2, TMLHE, HAT1, P4HA2, C4A, RBM20, MAMSTR, TH, POLR1H, PRRC2A, ATP23, OS9, HLA-DQB1, RNGTT, ABO, KAT8, KCNT2, LAT, PRKCA, CLEC1B, RDH11, FARS2, MIPOL1, ADO, BMERB1, KRT24, ERAP1, SDK2, OSBPL10, CDC42BPA, MAGI3, WHR1, PHTF2, CABP7, MICB, INO80, EEF1AKMT3, RPS6KA5, MAGI2, VARS2, NFIC, KRI1, CDC37, STIM2, PXK, SULT1A2, RNF10, GPR35, PSORS1C1, LAMA3, AAGAB, ITIH5, EBLN1, HLA-DMA, PDE3A, LRP5, MGAT4C, RREB1, ZNF423, MAPK14, CCAR1, CENPO, TRIO, PLCB1, MSL1, WDR7, KATNIP, ERBB4, F8, ROR1, SFTA2, KANSL3, MOB2, SLC44A3, ASB14, S1PR5, LARGE1, KDM4C, WDR33, ICAM3, ARL17B, TMEM117, TRIM10, LST1, GMEB2, EIF3F, HHAT, IL33R, ASAP1, VPS52, RAB3GAP2, NTN5, SLC67A2, SMARCE1, DOK6, CUX2, ABHD6, BLTP1, CDH3, ADIPOR2, EHD4, DNAAF9, CCDC171, BTN3A2, PSMB9, HLA-DQA2, RBPJ, ZNF644, INPP5E, ZFP57, APOM, AGPS, RARB, RASGRP1, PBX3, HLA-DPB1, ITPRIP, SLC9A4, SACK1E, C1orf141, PRKAR2A, C4B, SEC16A, SLC39A7, ATP8B1, BMAL2, SMAD3, OARD1, TMEM132D, METTL1, SORBS1, PIP4K2C, ORMDL3, PHF20, EXOC6, FBXL5, MAPT, LIME1, BNC2, TRERF1, ITPR3, PSORS1C2, KCNIP1, PTEN, HOXA5, USP49, ANK2, MAPKAP1, ITGA5, HIVEP3, FDX2, CFDP1, CCHCR1, RPRD1B, GRM4, GABBR1, TNFSF15, THSD7B, TTN, EIF4ENIF1, STAB1, JAZF1, ARHGAP9, MRPL4, HFE, HLA-DOB, SUPT3H, TRIM31, ZPBP2, PFDN6, ANKRD13A, SNAPC4, QRFPR, PDK1, CYP27B1, RGS7, PSD3, ACTA2, ERBB2, IZUMO1, RBM6, FCRL1, CTNND2, GRB7, PDCD1LG2, NF1, AGPAT1, FBLN1, ENTR1, ALMS1, NELFE, TAP1, KCTD3, CSAD, ICAM5, SOAT2, AASDH, SETX, LY6G6C, FAM216A, DALRD3, ATG16L1, HLA-A, ACOX2, SETD3, HLA-DRB5, SPTLC2, BAG6, ATF6B, CNTROB, EFS, CSNK2B, CDK4, TNNI2, CAPN13, FANCC, PDE11A, DNASE1L1, RANBP9, HLA-DMB, XKR6, NCOA1, SRD5A3, MLIP, NOVA2, LIX1, KCTD6, KHDRBS2, AFF3, SH2B1, TSGA10, PROSER2, FAF1, IL2RA, TUFM, CIMAP1D, DENND1A, SLC1A3, TNPO1, XRRA1, UPB1, RAB40B, PSMD3, OBP2B, MTMR3, NLGN1, DOCK3, CCR7, WDR70, SKIC2, MSI1, SHC2, GALNT17, DAAM1, MYO5A, GPANK1, IL18RAP, PPP1R1C, SURF1, RPP14, ATP8B4, C6orf15, IL18R1, METTL9, REV3L, EHMT1, BTBD9, GRIN2A, SPOP, PDYN, PHACTR2, MST1R, TAGAP, CFB, MARCHF1, C2, PPT2, THOC5, CENPW, PPARD, ATP2A1, GCAT, NSF, SGF29, STARD3, FOXP1, HPSE2, PGM1, PPP1R18, GSDMA, TACC1, MCU, NME6, ESRRB, DXO, BRIP1, ABHD17C, CHAF1A, BRD4, CACNA2D3, INSR, SLC8A1, LNPEP, CARMIL3, IKZF4, FRMD4B, FUT2, UNC5C, LMBRD2, TM6SF1, RHOA, COL25A1, ADCY3, SPNS1, GPR162, COMMD1, POU2F2, TSPAN2, CCDC92, POLR3E, PLXNC1, USP25, DIPK1B, ANKRD55, HECTD4, CTSH, COL23A1, HLA-G, APEH, PLXNA4, HOXA7, WARS2, SULT1A1, SKAP2, DNAJB4, FKRP, DNAJC3, DDX39B, SULT1C2, NPAS3, BCAR1, TTC9, ILRUN, KRTAP5-1, RAC2, PHACTR1, VCL, LRRC2, DAG1, VWA7, NPIPB7, CAMSAP2, RFX2, GAS2L1, TRIM15, RAB5B, CTLA4, CCNJL, CHRNB1, FGD4, LONRF2, L3MBTL4, POLR2M, HLA-DPA1, TMEM80, COQ5, RAPGEFL1, WNT3, TYK2, RNF123, UNC13C, RARG, KCNAB3, SEC61A2, GNG8, MPIG6B, MST1, FBN2, MCMBP, STRN4, CD300A, PMPCA, EFR3B, PPP1R13B, SUOX, RMI2, TBCD, ATXN1, FMNL2, NASP, NR6A1, PARD3B, ERAP2, HLA-C, IP6K2, HSD17B8, ACSL6, IER3, DDR1, SLC22A4, CCT3, LRRC23, TSBP1, SLC22A5, CDSN, FYN, SBK1, RTEL1, OLFM1, CRIPTO, MSH5, ZNF438, GREM2, EFCAB13, DGKG, KCNQ5, POU5F1, IL27, TSFM, CYP39A1, FASTKD1, LIF, SDK1, NIPSNAP1, CCDC9B, RNF39, HLA-F, PPFIA1, ALDH2, MACROD2, HLA-DQB2, STK24, CRHR1, FLOT1, NOP56, CDHR4, ROBO2, C1QTNF6, VTI1A, ICOSLG, PPP6R3, ZNF365, ZGLP1, PPP1R1B, DCLRE1B, ATP6V1G2, RGS1

Column: 42003_2021_2594_MOESM4_ESM.xlsx-Supplementary_Data_5-Supplementary_Data_5_Loss_of_function_analysis_for_spatially_regulated_genes
Caption: The methodology used for the characterisation of the regulatory networks for T**1**  Supplementary Data
Genes (657): C4B, FAM216A, PPT2, LY6G5C, NTN5, ZMAT5, MPDU1, SKIC2, SRPK1, SMAD3, BRD7, ZFP57, GABBR1, ETS2, HLA-G, POP5, PLXNC1, PRRX2, VCL, NFATC2IP, THSD4, EFCAB13, GRIN2A, NOP56, PDE3A, CDC37, KDM4C, ABHD17C, ELF2, HIVEP3, RAB3GAP2, VPS52, CLN3, RBM6, TRIM31, PBX3, RHOA, STEAP3, HOXA5, EEF1AKMT3, FASTKD1, NKX2-3, NME6, COL5A1, MAPT, DOK6, TRIM26, PSMD3, TSGA10, PHACTR1, ATP6V1G2, DIPK1B, EBLN1, PGM1, SCAP, CACNB1, SLC39A7, POLR1H, POU2F2, RNF39, NLGN1, KLRB1, SUOX, PXK, CHRNB1, ERBB4, SEC16A, BLTP1, TNPO1, ITGA5, PHF20, SURF1, SETD3, SLC37A1, SLC8A1, HLA-DQA1, ZNF423, KCNIP1, ADIPOR2, LY6G6C, MAPKAP1, TSPAN2, USP43, TCF12, PDLIM4, HLA-DPA1, OLFM2, SLC22A5, ESRRB, C1orf141, ASAP1, ADCY3, IL33R, CCAR1, GPSM1, SEC61A2, CDC42EP3, BTNL2, CD300A, NUP93, STRN4, RANBP9, ERBB2, KRT24, ZNF365, PLXNA2, COLEC10, ABTB3, WDR70, NIPSNAP1, KATNIP, ZPBP2, CYP27B1, HAT1, ERAP1, S1PR5, GNG7, DGCR6L, COTL1, QRFPR, AIF1, FLOT1, HLA-DQA2, ABCC1, TSFM, EHBP1, DNAJC27, SLC16A10, EVC, PLXNA4, TRIO, CNTROB, GRB7, TRERF1, DDR1, SULT1C2, ZDHHC3, PPP1R18, ROR1, SNTG1, RGS1, RNF5, PPP1R13B, GPC6, TMED1, PMPCA, FCRL3, WDR6, COL23A1, SHANK2, IKZF4, PLCB1, DALRD3, HLA-A, FGGY, PHTF2, RNGTT, HS3ST4, STMN3, FHIT, CAMSAP2, BRIX1, PTPN11, HPSE2, POU5F1, RBM17, LARGE1, ASB14, ATP8B1, NAV3, DUSP16, POLR2M, IP6K2, STIM2, DGKG, SH2B1, CRIM1, STK24, LMO7, CYP21A2, ITPR1, AMT, FUNDC2, ALMS1, RPS26, MRPL4, LIME1, MGAT4C, COL11A2, EHMT1, KLHDC8B, RASGRP1, VARS2, CCDC149, OSBPL10, ATG13, ZBTB12, RREB1, HOXA7, TNFSF15, PRKAR2A, FANCC, BTN3A2, CDC42BPA, ARL17B, HHAT, ACSL6, BMERB1, HLA-DMB, MAPK14, FAF1, TH, WHR1, CCDC171, RAPGEFL1, STAB1, ANK2, MST1R, C1QTNF6, LST1, ADAMTS7, BTBD9, SDK1, BAG6, TUBB6, ITPK1, PARD3B, ARFRP1, FGD4, MICB, CLEC1B, GNG8, NRM, ATXN2L, CFB, RPS6KA5, SMARCE1, ATXN1, HLA-DQB2, MCMBP, PDE1B, IL18RAP, WARS2, UNC5C, HSD17B8, FOXN3, KAT8, SRD5A3, MAPK13, COL25A1, SNAPC4, UNC13A, BRD2, VPS37C, PPP6R3, PTEN, LONRF2, CCDC7, DCLRE1B, RGS7, ERBB3, BRCC3, TMC7, C4A, CSNK2B, ACTA2, CCDC9B, FARS2, MAMSTR, ICOSLG, STARD3, LAT, PPFIA1, SLC22A4, BICRAL, MST1, PACRG, KANSL1, FRMD4B, THOC5, NUPR1, NCOA1, RDH11, ATP23, DOCK3, NOVA2, SOAT2, SLC44A3, ZNF644, TMEM170A, BNC2, CDH3, LRRC2, USP49, NICN1, SLC39A5, CTNND2, XKR6, HLA-DQB1, RCN2, GPR35, SPTLC2, HLA-C, TTC9, EIF4ENIF1, CIMAP1D, FRMD4A, NR6A1, IZUMO1, CLIC1, TM9SF2, VWA7, PSMB9, THSD7B, JAKMIP1, RNF123, USP40, MCU, KHDRBS2, FUT2, DNAAF9, CRIPTO, PEAK1, TTN, LAMA3, FMNL2, IL27, RFX2, PDHB, MIPOL1, OARD1, KCTD2, SPOP, SPAG16, ZFAND3, ABO, USP20, CARD9, RARG, ALDH2, MGAT5, TRAK1, GAS7, FOXP1, ZBTB4, CCRL2, CDH13, HDAC9, NPAS3, ROBO2, HFE, LRRK2, ZSCAN31, SLC26A8, RAC2, ACOX2, SPNS1, CRHR1, OCA2, SORCS3, DPP4, RPP14, CTLA4, EFR3B, PTPN2, TBCD, GPANK1, CDHR4, SORBS2, AASDH, IL18R1, ACLY, HYDIN, USP25, RBPJ, NUSAP1, LIMD1, RASIP1, RMI2, ADGRA3, FDX2, EIF3F, QRICH1, UNC13C, L3MBTL4, RC3H1, TXNRD3, CEP85L, COQ5, BMAL2, KANSL3, MUC5B, ITPRIP, LRP5, CARMIL3, IL1R1, PRKCA, CAPN13, FYN, ATP2A1, TM6SF1, PPP1R1B, ANKRD13A, LY6G5B, IER3, CLEC2B, KMT5B, TAP1, MAGI3, TYK2, CCDC92, CABP7, PRICKLE4, PPP1R1C, TRIOBP, INSR, CAMTA1, F8, VPS53, HECTD4, GMEB2, SHC2, VBP1, CTAG2, ERG, RARB, ILRUN, PRRC2A, PDCD1LG2, MACROD2, NSF, ITIH5, RIN2, KCNQ5, UBA7, FBXL5, TMEM117, ICAM3, LNPEP, FIGNL1, CFDP1, SLC67A2, LRRC4B, CFAP298, KCTD3, RTN4RL1, ERAP2, MCTP2, FBN2, ORMDL3, AAGAB, PLXNA3, PSORS1C2, NOTCH4, LRRC43, TUFM, NEGR1, PALM2AKAP2, NASP, TIAM1, TACC1, LMBRD2, ZNF438, MYO18B, KCNAB3, UPB1, GCAT, TAP2, COMMD1, HLA-B, ARHGAP9, DNAJC3, C2, LRMDA, NPIPB7, PIP4K2C, TMLHE, MTMR3, PFDN6, TRIM15, CENPW, RBM20, SFTA2, HLA-DPB1, SYS1, P4HA2, PDK1, PIP4K2A, CDSN, IGF2, TSBP1, ATG16L1, AGER, PHACTR2, PRRT1, INO80, HLA-DRA, CD226, GAS2L1, ANKRD55, SLC1A5, RNF10, MYO5A, APOM, SBK1, DSCAML1, MICA, PROSER2, METTL9, KCNT2, HLA-DMA, IL2RA, ZNF589, RPTOR, CCT3, ABHD6, CACNA2D3, SPPL2C, TRIM10, CCNJL, CENPO, SKAP2, FBLN1, LRRC23, OLFM1, PSD3, ICAM5, SETX, XRRA1, BAZ2B, RTEL1, GREM2, HLA-DRB1, FCRL1, PDE11A, APEH, LPA, SUPT3H, CDH4, UQCR10, PSORS1C1, ZEB1, KLRF1, MLIP, OBP2B, DXO, GCNT2, RAB10, METTL1, RPRD1B, ATP8B4, DNAJB4, TNNI2, MSL1, GPR162, CUX2, HMGXB4, GRM4, DAAM1, MAGI2, DDX39B, GALNT17, ATF6B, EHD4, MTA1, ASCC2, DYNLL1, ZGLP1, MOB2, DNASE1L1, AGPS, MSH5, SDC1, PPARD, CSAD, RAB40B, PHTF1, EXOC6, KCTD6, VTI1A, RABEP2, NELFE, ITPR3, AFF3, SGF29, SDK2, PDYN, TAGAP, TMEM132D, SULT1A1, CHAF1A, HLA-DOB, TMEM80, DOK5, GSDMA, BCAR1, KRI1, TCF19, RPS18, SLC22A17, WDR7, EFS, MPIG6B, CCHCR1, NF1, ABCF1, GSDMB, MYH15, BRD4, JAZF1, SORBS1, INPP5E, WNT3, ZNF25, HLA-F, NEO1, PBX2, POLR3E, SACK1E, FKRP, DENND1A, SLC9A4, FAM3A, MSI1, HLA-DRB5, SLC1A3, CTSH, LIX1, OS9, CDK4, MED24, DAG1, APOBR, CYP39A1, BRIP1, TRIM40, NFIC, ALS2CL, AKT2, STAT2, CCR7, RAB5B, REV3L, KRTAP5-1, ENTR1, PRKD2, PGAP3, SULT1A2, F13B, ADO, EFNB3, NIPA1, GATC, WDR33, LIF, AGPAT1, C6orf15

Column: 42003_2021_2594_MOESM4_ESM.xlsx-Supplementary_Data_12-Unnamed_3; 42003_2021_2594_MOESM4_ESM.xlsx-Supplementary_Data_12-Unnamed_4
Caption: The methodology used for the characterisation of the regulatory networks for T**1**  Supplementary Data
Genes (9): IL2RA, AP4B1, FOXP3, SLAMF1, IL10RA, CTLA4, CD6, CD247, ST8SIA1
